Source: Rummagene, which extracts columns of genes from supplementary tables. Genes are given as human symbols even where the study used another organism, and not in the table's order.

Genes (5): CDK13, CDK10, CDK9, CDK7, CDK12
Column: cancers-14-01690.nxml--Target
Caption: and 25 volts. Target-specific primary and species-specific HRP-linked secondary antibodies were diluted according to **Table 1**  Primary and secondary antibodies used in this studyCDK7CDK9CDK10CDK12CDK13β-ActinAnti-mouse HRPAnti-rabbit HRP

Paper: PMC8997165
